Paper: PMC12258513
Gene lists read by software from the paper's tables and supplementary files (Rummagene). Names were converted to human gene symbols, whatever the organism studied; row order is not kept.

Column: acmi-7-00837.nxml-Table_4-Unnamed_0
Genes (7): KRT1, KRT10, KRT3, KRT4, KRT5, KRT7, KRT9
